Paper: PMC8989696
Gene lists read by software from the paper's tables and supplementary files (Rummagene). Names were converted to human gene symbols, whatever the organism studied; row order is not kept.

Column: main.nxml--P450_isoforms
Caption: and incubations were performed at the same time and correlation studies are presented in **Table 3**  Linear correlation coefficients for furathiocarb metabolites with CYP-mediated activities in a panel of human hepatic microsomes (n = 10)CYP1A1/2CYP2A6CYP2B6CYP2C8CYP2C9CYP2C19CYP2D6CYP2E1CYP3A4
Genes (10): CYP1A1 CYP1A2 CYP1B1 CYP2A6 CYP2B6 CYP2C19 CYP2D6 CYP3A4 CYP3A5 CYP4A11

Column: main.nxml--Enzyme; mmc1.docx-1-P450; mmc1.docx-2-Enzyme
Genes (8): CYP2A6 CYP2B6 CYP2C19 CYP2C8 CYP2C9 CYP2D6 CYP2E1 CYP3A4
